Paper: PMC13733367
Source: Rummagene, which extracts columns of genes from supplementary tables. Genes are given as human symbols even where the study used another organism, and not in the table's order.

Column: PSP4-15-e70344-s002.docx-4-Enzymes_and_transporters
Genes (7): CYP2B6, CYP2C19, CYP2C8, CYP2C9, CYP3A4, CYP3A5, UGT2B7
